Paper: PMC5635647
Gene lists read by software from the paper's tables and supplementary files (Rummagene). Names were converted to human gene symbols, whatever the organism studied; row order is not kept.

Column: CG-18-416.nxml--Unnamed_0
Caption: Allelic and genotypic frequencies of polymorphisms related to immune response and inflammation_IL1BIL6IL6RTNF
Genes (5): CETP APOB APOE LPL APOC3
